Paper: PMC9637753
Source: Rummagene, which extracts columns of genes from supplementary tables. Genes are given as human symbols even where the study used another organism, and not in the table's order.

Column: main.nxml--Protein
Caption: The docking simulation results are shown in Table 1, **Table 2**  Docking binding energy results of Doxorubicin (Control) as inhibitor with proteinsAKT-1Bcl-2Bcl-wBRAFCDK2CDK6EGFRMCL-1PARP-1VEGFR
Genes (7): BCL2 BRAF CDK2 CDK6 EGFR KDR PARP1
